Paper: PMC10782068
Source: Rummagene, which extracts columns of genes from supplementary tables. Genes are given as human symbols even where the study used another organism, and not in the table's order.

Column: JSP2-7-e1292-s003.docx-0-Intervertebral_Disc
Caption: the TNFSF members evaluated between samples with and without MCs (data supplied as Table **S2**)  TABLE S2. Median (range) for dCT values for IVD samples with (MC+) and without (MC−) Modic changes of the vertebral endplates. Because of the small sample size and unequal distribution between groups, the data were considered non‐normally distributed and median (range) for the dCT values have been displayed. p Values for the comparison between MC+ and MC− groups (Mann–Whitney U test) have been displayed for each gene target, showing no significant differences between the MC+ and MC− groups. MC, Modic changes; NE, No expression  Click here for additional data file
Genes (11): LTA, TNFSF11, NGFR, LTB, NGF, TNFSF13B, CD40LG, TNFSF10, CD70, TNFSF14, TNF
